Paper: PMC4710658 (part 6 of 7)
Source: Rummagene, which extracts columns of genes from supplementary tables. Genes are given as human symbols even where the study used another organism, and not in the table's order.

Column: 204_2015_1658_MOESM2_ESM.xlsx-Suppl_Table_2_-_Sheet_6-Unnamed_14
Caption: Supplementary material 2 (XLSX 6239 kb)
Genes (34): STMN2, AKR1C3, HLA-DMA, CELSR3, TGFB2, INHBA, L1CAM, SERPINE1, VMP1, PELI1, NPR3, PPP1R13L, CALD1, ITGA1, OXTR, TGFBR1, MGARP, IL7R, TPM1, FGD4, RAB3B, MYOCD, SRGN, FLT1, JAG1, SHTN1, COL4A6, HBEGF, CRYAB, PCSK1, POLR3G, ANKRD1, CCN2, EDN1

Column: 204_2015_1658_MOESM2_ESM.xlsx-Suppl_Table_2_-_Sheet_6-Unnamed_15
Caption: Supplementary material 2 (XLSX 6239 kb)
Genes (30): LRRC32, POLR3G, PPP1R14A, RAB3B, CD274, JAG1, SERPINE1, MGARP, TPM1, ITGA1, NTN4, FLT1, TGFBR1, L1CAM, OXTR, CCN2, CELSR3, HAS3, HBEGF, EXPH5, ANKRD1, IL7R, CRYAB, PELI1, TGFB2, EDN1, INHBA, MYOCD, AKR1C3, STMN2

Column: 204_2015_1658_MOESM2_ESM.xlsx-Suppl_Table_2_-_Sheet_6-Unnamed_16
Caption: Supplementary material 2 (XLSX 6239 kb)
Genes (30): INHBA, FLT1, ANKRD1, GPR19, SLC4A4, CCN2, MGARP, CRYAB, TPM1, CD274, HBEGF, NTN4, BEX1, AKR1C3, TNNT1, COL4A6, IL7R, L1CAM, PIK3C2A, EDN1, PELI1, JAG1, TRPC6, STMN2, MYOCD, TGFBR1, RBM24, CELSR3, ITGA1, TGFB2

Column: 204_2015_1658_MOESM2_ESM.xlsx-Suppl_Table_2_-_Sheet_6-Unnamed_17
Caption: Supplementary material 2 (XLSX 6239 kb)
Genes (33): HBEGF, SLC1A1, ITGA1, INHBA, PELI1, L1CAM, FABP4, TGFBR1, CELSR3, TOM1L1, EDN1, POLR3G, TGFB2, AKR1C3, PIK3C2A, TRPC6, IL7R, CD274, JAG1, FLT1, TPM1, CCN2, HAS3, HLA-DMA, MYOCD, LRRC32, CRYAB, PPP1R13L, MGARP, ANKRD1, IKZF2, PPP1R14A, OXTR

Column: 204_2015_1658_MOESM2_ESM.xlsx-Suppl_Table_2_-_Sheet_6-Unnamed_18
Caption: Supplementary material 2 (XLSX 6239 kb)
Genes (30): L1CAM, EDN1, RAB3B, NPR3, JAG1, CLDN1, PIK3C2A, LRRC32, SHTN1, POLR3G, OXTR, ANKRD1, CELSR3, TPM1, PPP1R13L, COL4A6, TNNT1, AKR1C3, MGARP, MYOCD, TGFBR1, FLT1, CCN2, IL7R, TLL1, FABP4, TGFB2, FGD4, ITGA1, PELI1

Column: 204_2015_1658_MOESM2_ESM.xlsx-Suppl_Table_2_-_Sheet_6-Unnamed_19
Caption: Supplementary material 2 (XLSX 6239 kb)
Genes (27): JAG1, MGARP, TPM1, PPP1R13L, INHBA, AKR1C3, NPR3, TGFB2, MYOCD, ANKRD1, ITGA1, CCN2, FABP4, CRYAB, CD274, IL7R, SHTN1, TGFBR1, OXTR, PELI1, FLT1, HAS3, FGD4, L1CAM, EDN1, NTN4, TRPC6

Column: 204_2015_1658_MOESM2_ESM.xlsx-Suppl_Table_2_-_Sheet_6-Unnamed_20
Caption: Supplementary material 2 (XLSX 6239 kb)
Genes (22): CELSR3, UGCG, CD274, ANKRD1, INHBA, FLT1, MYOCD, ABI3BP, EDN1, CRYAB, L1CAM, PIK3C2A, EXPH5, TGFB2, CCN2, NTN4, TRPC6, AKR1C3, HLA-DMA, TGFBR1, JAG1, ITGA1

Column: 204_2015_1658_MOESM2_ESM.xlsx-Suppl_Table_2_-_Sheet_6-Unnamed_21
Caption: Supplementary material 2 (XLSX 6239 kb)
Genes (21): FLT1, FGD4, MGARP, OXTR, CCN2, EDN1, NPR3, TGFB2, PELI1, EXPH5, CELSR3, TPM1, NTN4, ITGA1, TLL1, MYOCD, TGFBR1, IL7R, HLA-DMA, INHBA, CRYAB

Column: 204_2015_1658_MOESM2_ESM.xlsx-Suppl_Table_2_-_Sheet_6-Unnamed_22
Caption: Supplementary material 2 (XLSX 6239 kb)
Genes (25): CRYAB, TNNT1, MYOCD, ITGA1, TRPC6, FLT1, TGFB2, FGD4, ANKRD1, TPM1, CELSR3, CD274, VIT, HLA-DMA, PLPPR4, PCSK1, AKR1C3, PELI1, EDN1, MGARP, CALD1, JAG1, RBM24, IKZF2, TGFBR1

Column: 204_2015_1658_MOESM2_ESM.xlsx-Suppl_Table_2_-_Sheet_6-Unnamed_23
Caption: Supplementary material 2 (XLSX 6239 kb)
Genes (22): OXTR, PELI1, TGFB2, TLL1, TGFBR1, RBM24, SLITRK4, PPP1R13L, FLT1, MYOCD, PCDH10, CRYAB, NPR3, ANKRD1, BEX1, IL7R, FGD4, CALD1, HLA-DMA, PIK3C2A, CCN2, COL4A6

Column: 204_2015_1658_MOESM2_ESM.xlsx-Suppl_Table_2_-_Sheet_6-Unnamed_24
Caption: Supplementary material 2 (XLSX 6239 kb)
Genes (17): ITGA1, RAB3B, ANKRD1, MYOCD, NEGR1, EXPH5, IL7R, TGFBR1, JAG1, PELI1, TGFB2, PPP1R13L, FLT1, RBM24, AKR1C3, EDN1, TRPC6

Column: 204_2015_1658_MOESM2_ESM.xlsx-Suppl_Table_2_-_Sheet_6-Unnamed_25
Caption: Supplementary material 2 (XLSX 6239 kb)
Genes (15): TGFB2, TGFBR1, CCN2, ITGA1, CD274, TLL1, OXTR, PELI1, ANKRD1, EDN1, CRYAB, TPM1, VMP1, PPP1R13L, FGD4

Column: 204_2015_1658_MOESM2_ESM.xlsx-Suppl_Table_2_-_Sheet_6-Unnamed_26
Caption: Supplementary material 2 (XLSX 6239 kb)
Genes (20): HLA-DMA, MYOCD, SLITRK1, CD274, TPM1, TGFBR1, AKR1C3, FLT1, TLL1, PIK3C2A, TGFB2, SLC16A7, CCN2, EDN1, JAG1, COL5A3, ABI3BP, TRPC6, NTN4, SHTN1

Column: 204_2015_1658_MOESM2_ESM.xlsx-Suppl_Table_2_-_Sheet_6-Unnamed_27
Caption: Supplementary material 2 (XLSX 6239 kb)
Genes (17): HAS3, SHTN1, CCN2, TGFB2, NTN4, UGCG, FGD4, JAG1, CRYAB, COL5A3, TRPC6, TPM1, POLR3G, PELI1, PLPPR4, BEX1, CD274

Column: 204_2015_1658_MOESM2_ESM.xlsx-Suppl_Table_2_-_Sheet_6-Unnamed_28
Caption: Supplementary material 2 (XLSX 6239 kb)
Genes (13): TGFBR1, ITGA1, SHTN1, FLT1, MYOCD, AKR1C3, MGARP, OXTR, CCN2, NTN4, SLC1A1, EDN1, POLR3G

Column: 204_2015_1658_MOESM2_ESM.xlsx-Suppl_Table_2_-_Sheet_6-Unnamed_29
Caption: Supplementary material 2 (XLSX 6239 kb)
Genes (13): HLA-DMA, MGARP, TGFB2, NTN4, JAG1, PLPPR4, ADGRD1, MYOCD, COL4A6, PELI1, CRYAB, OXTR, AKR1C3

Column: 204_2015_1658_MOESM2_ESM.xlsx-Suppl_Table_2_-_Sheet_6-Unnamed_30
Caption: Supplementary material 2 (XLSX 6239 kb)
Genes (12): RBM24, SLITRK4, SHTN1, JAG1, ITGA1, ABI3BP, CCN2, FLT1, PELI1, CD274, CRYAB, PPP1R13L

Column: 204_2015_1658_MOESM2_ESM.xlsx-Suppl_Table_2_-_Sheet_6-Unnamed_31
Caption: Supplementary material 2 (XLSX 6239 kb)
Genes (12): NTN4, HLA-DMA, FGD4, FLT1, AKR1C3, PLPPR4, TGFBR1, HAS3, MYOCD, VIT, CCN2, EDN1

Column: 204_2015_1658_MOESM2_ESM.xlsx-Suppl_Table_2_-_Sheet_6-Unnamed_32
Caption: Supplementary material 2 (XLSX 6239 kb)
Genes (13): PELI1, MGARP, PIK3C2A, SLITRK1, MYOCD, SCN3A, CRYAB, TGFB2, BEX1, ITGA1, AKR1C3, TPM1, CLDN1

Column: 204_2015_1658_MOESM2_ESM.xlsx-Suppl_Table_2_-_Sheet_6-Unnamed_33
Caption: Supplementary material 2 (XLSX 6239 kb)
Genes (14): IKZF2, SLITRK4, HLA-DMA, FLT1, SLC1A1, FGD4, CRYAB, COL5A3, EDN1, TGFBR1, SHTN1, MYOCD, PPP1R13L, TPM1

Column: 204_2015_1658_MOESM2_ESM.xlsx-Suppl_Table_2_-_Sheet_6-Unnamed_34
Caption: Supplementary material 2 (XLSX 6239 kb)
Genes (13): NTN4, TPM1, TGFBR1, PELI1, TGFB2, EDN1, SLITRK4, TNNT1, CD274, BEX1, EXPH5, FLT1, MYOCD

Column: 204_2015_1658_MOESM2_ESM.xlsx-Suppl_Table_2_-_Sheet_6-Unnamed_35
Caption: Supplementary material 2 (XLSX 6239 kb)
Genes (12): TGFBR1, ITGA1, PLPPR4, SHTN1, PIK3C2A, VIT, TNNT1, NPR3, PPP1R13L, SLITRK4, RBM24, SLITRK1

Column: 204_2015_1658_MOESM2_ESM.xlsx-Suppl_Table_2_-_Sheet_6-Unnamed_36
Caption: Supplementary material 2 (XLSX 6239 kb)
Genes (11): PLPPR4, TGFBR1, HLA-DMA, TGFB2, RBM24, MYOCD, SLC1A1, FGD4, TPM1, NTN4, EDN1

Column: 204_2015_1658_MOESM2_ESM.xlsx-Suppl_Table_2_-_Sheet_6-Unnamed_37
Caption: Supplementary material 2 (XLSX 6239 kb)
Genes (10): TGFBR1, SLC1A1, ITGA1, EDN1, UGCG, NPR3, IKZF2, MYOCD, ABI3BP, SLITRK1

Column: 204_2015_1658_MOESM2_ESM.xlsx-Suppl_Table_2_-_Sheet_6-Unnamed_38
Caption: Supplementary material 2 (XLSX 6239 kb)
Genes (9): TGFB2, SLITRK1, HAS3, PELI1, SLITRK4, TPM1, HLA-DMA, ITGA1, SHTN1

Column: 204_2015_1658_MOESM2_ESM.xlsx-Suppl_Table_2_-_Sheet_6-Unnamed_39
Caption: Supplementary material 2 (XLSX 6239 kb)
Genes (9): BEX1, UGCG, HLA-DMA, TGFBR1, TRIM6, MGARP, TPM1, RBM24, NTN4

Column: 204_2015_1658_MOESM2_ESM.xlsx-Suppl_Table_2_-_Sheet_6-Unnamed_40
Caption: Supplementary material 2 (XLSX 6239 kb)
Genes (7): BEX1, ATP8B1, MGARP, TPM1, PPP1R13L, SHTN1, TGFBR1

Column: 204_2015_1658_MOESM2_ESM.xlsx-Suppl_Table_2_-_Sheet_6-Unnamed_41
Caption: Supplementary material 2 (XLSX 6239 kb)
Genes (7): PPP1R13L, SLITRK1, MYOCD, NTN4, ATP8B1, EDN1, FGD4

Column: 204_2015_1658_MOESM2_ESM.xlsx-Suppl_Table_2_-_Sheet_6-Unnamed_42
Caption: Supplementary material 2 (XLSX 6239 kb)
Genes (7): NPR3, SLITRK4, TPM1, VMP1, MYOCD, EDN1, RAB3B

Column: 204_2015_1658_MOESM2_ESM.xlsx-Suppl_Table_2_-_Sheet_6-Unnamed_43
Caption: Supplementary material 2 (XLSX 6239 kb)
Genes (7): VIT, TGFB2, CD274, NPR3, SLITRK4, FGD4, RBM24

Column: 204_2015_1658_MOESM2_ESM.xlsx-Suppl_Table_2_-_Sheet_6-Unnamed_44
Caption: Supplementary material 2 (XLSX 6239 kb)
Genes (7): MYOCD, UGCG, FGD4, RBM24, TGFBR1, TGFB2, MELTF

Column: 204_2015_1658_MOESM2_ESM.xlsx-Suppl_Table_2_-_Sheet_6-Unnamed_45
Caption: Supplementary material 2 (XLSX 6239 kb)
Genes (6): SHTN1, UGCG, TGFBR1, SLITRK1, VMP1, MYOCD

Column: 204_2015_1658_MOESM2_ESM.xlsx-Suppl_Table_2_-_Sheet_6-Unnamed_46
Caption: Supplementary material 2 (XLSX 6239 kb)
Genes (6): TPM1, NTN4, SLITRK4, SHTN1, SLITRK1, VMP1

Column: 204_2015_1658_MOESM2_ESM.xlsx-Suppl_Table_2_-_Sheet_6-Unnamed_47
Caption: Supplementary material 2 (XLSX 6239 kb)
Genes (6): TPM1, COL5A3, NTN4, RBM24, PIK3C2A, SLITRK4

Column: 204_2015_1658_MOESM2_ESM.xlsx-Suppl_Table_2_-_Sheet_7-Unnamed_5
Caption: Supplementary material 2 (XLSX 6239 kb)
Genes (9): EDN1, ANKRD1, PAPPA, MYOCD, INHBA, L1CAM, SERPINE1, DSP, LRRC32

Column: 204_2015_1658_MOESM2_ESM.xlsx-Suppl_Table_2_-_Sheet_7-Unnamed_6
Caption: Supplementary material 2 (XLSX 6239 kb)
Genes (14): CALD1, LRRC32, DSG2, RBM24, THBS1, EDN1, AKR1C3, CD274, INHBA, ANKRD1, MYOCD, DSP, PIK3C2A, SERPINE1

Column: 204_2015_1658_MOESM2_ESM.xlsx-Suppl_Table_2_-_Sheet_7-Unnamed_7
Caption: Supplementary material 2 (XLSX 6239 kb)
Genes (15): MYOCD, INHBA, PIK3C2A, TGFBR1, RBM24, THBS1, ANKRD1, EDN1, DSG2, PELI1, ACTA2, STMN2, LRRC32, CD274, AKR1C3

Column: 204_2015_1658_MOESM2_ESM.xlsx-Suppl_Table_2_-_Sheet_7-Unnamed_8
Caption: Supplementary material 2 (XLSX 6239 kb)
Genes (13): SERPINE1, ANKRD1, INHBA, THBS1, LRRC32, AKR1C3, ACTA2, TGFBR1, PELI1, L1CAM, RBM24, MYOCD, EDN1

Column: 204_2015_1658_MOESM2_ESM.xlsx-Suppl_Table_2_-_Sheet_7-Unnamed_9
Caption: Supplementary material 2 (XLSX 6239 kb)
Genes (9): MYOCD, EDN1, TGFBR1, PELI1, STMN2, THBS1, ANKRD1, INHBA, AKR1C3

Column: 204_2015_1658_MOESM2_ESM.xlsx-Suppl_Table_2_-_Sheet_7-Unnamed_10
Caption: Supplementary material 2 (XLSX 6239 kb)
Genes (7): PIK3C2A, CD274, EDN1, THBS1, MYOCD, LRRC32, ANKRD1

Column: 204_2015_1658_MOESM2_ESM.xlsx-Suppl_Table_2_-_Sheet_7-Unnamed_11
Caption: Supplementary material 2 (XLSX 6239 kb)
Genes (10): L1CAM, DSG2, PIK3C2A, TGFBR1, PELI1, NR3C1, ACTA2, AKR1C3, CD274, RAB3B

Column: 204_2015_1658_MOESM2_ESM.xlsx-Suppl_Table_2_-_Sheet_7-Unnamed_12
Caption: Supplementary material 2 (XLSX 6239 kb)
Genes (6): PELI1, INHBA, RBM24, MYOCD, THBS1, EDN1

Column: 204_2015_1658_MOESM2_ESM.xlsx-Suppl_Table_2_-_Sheet_7-Unnamed_13
Caption: Supplementary material 2 (XLSX 6239 kb)
Genes (6): PIK3C2A, PELI1, THBS1, TGFBR1, CD274, CALD1

Column: 204_2015_1658_MOESM2_ESM.xlsx-Suppl_Table_2_-_Sheet_7-Unnamed_14
Caption: Supplementary material 2 (XLSX 6239 kb)
Genes (5): TGFBR1, MYOCD, ANKRD1, RAB3B, THBS1

Column: 204_2015_1658_MOESM2_ESM.xlsx-Suppl_Table_2_-_Sheet_7-Unnamed_15
Caption: Supplementary material 2 (XLSX 6239 kb)
Genes (6): ACTA2, AKR1C3, SLITRK4, PELI1, TGFBR1, PIK3C2A

Column: 204_2015_1658_MOESM2_ESM.xlsx-Suppl_Table_2_-_Sheet_8-Unnamed_5
Caption: Supplementary material 2 (XLSX 6239 kb)
Genes (22): SLC7A11, CDKN1A, KITLG, GPNMB, GCLM, HCLS1, MT1X, MDM2, SRGN, CARD16, SLC30A1, AKR1C3, HBEGF, LIF, HMOX1, GABRB3, STC2, TNFRSF10B, FTH1, MAFF, SERPINE1, SULT1C4

Column: 204_2015_1658_MOESM2_ESM.xlsx-Suppl_Table_2_-_Sheet_8-Unnamed_6
Caption: Supplementary material 2 (XLSX 6239 kb)
Genes (30): TRIB3, SRGN, CTH, MDM2, TNFRSF10B, CDKN1A, STC2, AKR1C3, GPNMB, FTH1, PTPRN2, AKR1C2, MT1G, HBEGF, HCLS1, SLC7A11, VEGFC, GADD45A, SLFN5, CSTA, SLC30A1, HMOX1, MT1X, EDN1, FNIP1, GCLM, PSME4, SERPINE1, LIF, MT2A

Column: 204_2015_1658_MOESM2_ESM.xlsx-Suppl_Table_2_-_Sheet_8-Unnamed_7
Caption: Supplementary material 2 (XLSX 6239 kb)
Genes (34): PTPRN2, TRIB3, KITLG, FTL, MT1H, FNIP1, LY96, AKR1C3, APBB2, SRGN, CTH, MT1X, CDKN1A, MDM2, MT1G, SCN2A, VEGFC, TNFRSF10B, FTH1, EDN1, HCLS1, CSTA, HBEGF, GCLM, DHRS2, LIF, SLC7A11, SERPINE1, HMOX1, GADD45A, PSME4, CYP7B1, STC2, SULT1C4

Column: 204_2015_1658_MOESM2_ESM.xlsx-Suppl_Table_2_-_Sheet_8-Unnamed_8
Caption: Supplementary material 2 (XLSX 6239 kb)
Genes (32): DHRS2, APBB2, LIF, MYOCD, GADD45A, SRGN, STC2, MDM2, MT2A, PSME4, MT1H, CDKN1A, VEGFC, HCLS1, AKR1C2, EDN1, GCLM, GPNMB, HBEGF, AKR1C3, TNFRSF10B, MT1X, SLC30A1, KITLG, SERPINE1, IL26, SULT1C2, TRIB3, MT1G, SLC7A11, HMOX1, FNIP1

Column: 204_2015_1658_MOESM2_ESM.xlsx-Suppl_Table_2_-_Sheet_8-Unnamed_9
Caption: Supplementary material 2 (XLSX 6239 kb)
Genes (31): SCN2A, SLC30A1, SERPINE1, MDM2, VEGFC, HMOX1, IL26, CTH, TRIB3, HCLS1, STC2, MT1G, GADD45A, DHRS2, FTL, ME1, GCLM, AKR1C3, MT1E, FNIP1, FTH1, MICB, CDKN1A, MT2A, LIF, MAFF, MT1H, SLC7A11, MYOCD, EDN1, CSTA

Column: 204_2015_1658_MOESM2_ESM.xlsx-Suppl_Table_2_-_Sheet_8-Unnamed_10
Caption: Supplementary material 2 (XLSX 6239 kb)
Genes (26): MYOCD, HCLS1, SRGN, MDM2, AKR1C3, MT1G, GADD45A, CSTA, EDN1, MT2A, ME1, GCLM, MT1F, FNIP1, TNFRSF10B, IL26, SLC7A11, CLIC2, MICB, KITLG, FTL, HMOX1, TRIB3, MT1E, SERPINE1, MT1H

Column: 204_2015_1658_MOESM2_ESM.xlsx-Suppl_Table_2_-_Sheet_8-Unnamed_11
Caption: Supplementary material 2 (XLSX 6239 kb)
Genes (28): HMOX1, CTH, GADD45A, MYOCD, MT2A, LIF, HACD4, CLIC2, GABRB3, MT1E, HBEGF, LY96, SLC30A1, GCLM, HCLS1, VEGFC, TRIB3, KITLG, MT1F, AKR1C3, MDM2, SLC7A11, STC2, MICB, EDN1, FNIP1, CDKN1A, MT1X

Column: 204_2015_1658_MOESM2_ESM.xlsx-Suppl_Table_2_-_Sheet_8-Unnamed_12
Caption: Supplementary material 2 (XLSX 6239 kb)
Genes (33): FNIP1, KCNU1, TNFRSF10B, ME1, MYOCD, GCLM, AKR1C3, MT1F, MAFF, DCBLD2, APBB2, LIF, MDM2, LY96, SLC30A1, CLIC2, FTL, MICB, DHRS2, HMOX1, CTH, PTPRN2, SLC7A11, AKR1C2, SERPINE1, CYP7B1, MT1G, VEGFC, HBEGF, KITLG, EDN1, GADD45A, MT1E

Column: 204_2015_1658_MOESM2_ESM.xlsx-Suppl_Table_2_-_Sheet_8-Unnamed_13
Caption: Supplementary material 2 (XLSX 6239 kb)
Genes (24): APBB2, KITLG, MT1F, HBEGF, CLIC2, AKR1C3, MAFF, SLC30A1, FNIP1, LY96, AKR1C2, GCLM, HTATIP2, GABRB3, MDM2, STC2, MT1X, EDN1, VEGFC, GADD45A, RORA, HCLS1, TRIB3, LIF

Column: 204_2015_1658_MOESM2_ESM.xlsx-Suppl_Table_2_-_Sheet_8-Unnamed_14
Caption: Supplementary material 2 (XLSX 6239 kb)
Genes (22): SLC22A15, AKR1C2, SLC30A1, KITLG, IL26, HMOX1, AKR1C3, DHRS2, MT1F, EDN1, CTH, GCLM, MDM2, DCBLD2, MT1G, IFIT2, TRIB3, STC2, MT1X, VEGFC, HSPA4L, HBEGF

Column: 204_2015_1658_MOESM2_ESM.xlsx-Suppl_Table_2_-_Sheet_8-Unnamed_15
Caption: Supplementary material 2 (XLSX 6239 kb)
Genes (22): MYOCD, MDM2, IL26, DCBLD2, SLC7A11, CLIC2, TNFRSF10B, AKR1C2, TRIB3, LIF, HMOX1, MT1G, GADD45A, HSPA4L, EDN1, CTH, KCNU1, CYP7B1, MICB, GCLM, MT1H, SCN2A

Column: 204_2015_1658_MOESM2_ESM.xlsx-Suppl_Table_2_-_Sheet_8-Unnamed_16
Caption: Supplementary material 2 (XLSX 6239 kb)
Genes (22): LIF, FNIP1, MT1X, GDF15, HTATIP2, TRIB3, HBEGF, IL20RB, SCN2A, MDM2, EDN1, MT2A, HSPA4L, MICB, CTH, ME1, VEGFC, AKR1C3, LY96, MYOCD, GADD45A, KITLG

Column: 204_2015_1658_MOESM2_ESM.xlsx-Suppl_Table_2_-_Sheet_8-Unnamed_17
Caption: Supplementary material 2 (XLSX 6239 kb)
Genes (19): AKR1C3, GCLM, MICB, RORA, MT1G, PSME4, HBEGF, MDM2, MT1X, EDN1, TRIB3, CTH, KITLG, CYP7B1, SLC7A11, IL26, LY96, VEGFC, MYOCD

Column: 204_2015_1658_MOESM2_ESM.xlsx-Suppl_Table_2_-_Sheet_8-Unnamed_18
Caption: Supplementary material 2 (XLSX 6239 kb)
Genes (19): AKR1C3, MYOCD, CYP7B1, MICB, LY96, CTH, DHRS2, MT1X, KITLG, LIF, MT2A, GCLM, ULBP2, EDN1, AKR1C2, GDF15, MT1G, TNFRSF10B, SLC7A11

Column: 204_2015_1658_MOESM2_ESM.xlsx-Suppl_Table_2_-_Sheet_8-Unnamed_19
Caption: Supplementary material 2 (XLSX 6239 kb)
Genes (16): DHRS2, HTATIP2, EDN1, PSME4, AKR1C3, CYP7B1, TRIB3, VEGFC, MT1X, FNIP1, MT1H, SLC7A11, MDM2, MAFF, MICB, MT1G

Column: 204_2015_1658_MOESM2_ESM.xlsx-Suppl_Table_2_-_Sheet_8-Unnamed_20
Caption: Supplementary material 2 (XLSX 6239 kb)
Genes (16): VEGFC, IFIT2, EDN1, DHRS2, CSTA, IL26, SULT1C2, LIF, TNFRSF10B, AKR1C2, MT1H, AKR1C3, LY96, MT1G, PSME4, CTH

Column: 204_2015_1658_MOESM2_ESM.xlsx-Suppl_Table_2_-_Sheet_8-Unnamed_21
Caption: Supplementary material 2 (XLSX 6239 kb)
Genes (14): MYOCD, MT2A, TNFRSF10B, DHRS2, HTATIP2, MDM2, MAFF, LY96, MICB, CYP7B1, AKR1C2, CSTA, IFIT2, EDN1

Column: 204_2015_1658_MOESM2_ESM.xlsx-Suppl_Table_2_-_Sheet_8-Unnamed_22
Caption: Supplementary material 2 (XLSX 6239 kb)
Genes (14): PSME4, IFIT2, VEGFC, SLC30A1, MT2A, MYOCD, SLC7A11, IL20RB, LIF, HSPA4L, MT1H, KITLG, TRIB3, MAFF

Column: 204_2015_1658_MOESM2_ESM.xlsx-Suppl_Table_2_-_Sheet_8-Unnamed_23
Caption: Supplementary material 2 (XLSX 6239 kb)
Genes (16): CTH, FNIP1, AKR1C3, MDM2, FTL, MT2A, MT1E, SLC30A1, MYOCD, KITLG, EDN1, TRIB3, LIF, IL20RB, MXD1, CYP7B1

Column: 204_2015_1658_MOESM2_ESM.xlsx-Suppl_Table_2_-_Sheet_8-Unnamed_24
Caption: Supplementary material 2 (XLSX 6239 kb)
Genes (15): IFIT2, APBB2, GDF15, DHRS2, VEGFC, CYP7B1, MICB, PSME4, MT1F, MDM2, AKR1C3, MYOCD, CTH, CLIC2, DYNC1H1

Column: 204_2015_1658_MOESM2_ESM.xlsx-Suppl_Table_2_-_Sheet_8-Unnamed_25
Caption: Supplementary material 2 (XLSX 6239 kb)
Genes (12): SULT1C2, TNFRSF10B, AKR1C3, MICB, ULBP2, KALRN, TRIB3, EDN1, DHRS2, MT1H, CTH, DCBLD2

Column: 204_2015_1658_MOESM2_ESM.xlsx-Suppl_Table_2_-_Sheet_8-Unnamed_26
Caption: Supplementary material 2 (XLSX 6239 kb)
Genes (13): AKR1C2, VEGFC, TRIB3, FNIP1, CLCA2, DHRS2, EDN1, LY96, IFIT2, HTATIP2, HSPB8, MYOCD, SCN2A

Column: 204_2015_1658_MOESM2_ESM.xlsx-Suppl_Table_2_-_Sheet_8-Unnamed_27
Caption: Supplementary material 2 (XLSX 6239 kb)
Genes (11): EDN1, TRIB3, BAIAP2L1, MYOCD, MT2A, KITLG, GDF15, MT1H, RORA, FNIP1, MICB

Column: 204_2015_1658_MOESM2_ESM.xlsx-Suppl_Table_2_-_Sheet_8-Unnamed_28
Caption: Supplementary material 2 (XLSX 6239 kb)
Genes (10): MT1E, CYP7B1, IFIT2, IL26, LY96, SCN2A, SULT1C2, PSME4, EDN1, IL20RB

Column: 204_2015_1658_MOESM2_ESM.xlsx-Suppl_Table_2_-_Sheet_8-Unnamed_29
Caption: Supplementary material 2 (XLSX 6239 kb)
Genes (10): HSPB8, IFIT2, AKR1C2, EDN1, MT1H, SLC7A11, MT1E, DYNC1H1, SLC30A1, KITLG

Column: 204_2015_1658_MOESM2_ESM.xlsx-Suppl_Table_2_-_Sheet_8-Unnamed_30
Caption: Supplementary material 2 (XLSX 6239 kb)
Genes (10): KALRN, CYP7B1, LY96, MYOCD, MT1F, SLC30A1, EDN1, MT2A, AKR1C3, IL20RB

Column: 204_2015_1658_MOESM2_ESM.xlsx-Suppl_Table_2_-_Sheet_8-Unnamed_31
Caption: Supplementary material 2 (XLSX 6239 kb)
Genes (8): KITLG, PSME4, MYOCD, IFIT2, CLIC2, TNFRSF10B, DHRS2, SLC7A11

Column: 204_2015_1658_MOESM2_ESM.xlsx-Suppl_Table_2_-_Sheet_8-Unnamed_32
Caption: Supplementary material 2 (XLSX 6239 kb)
Genes (8): MT1E, VEGFC, IL20RB, AKR1C3, APBB2, TRIB3, CYP7B1, FNIP1

Column: 204_2015_1658_MOESM2_ESM.xlsx-Suppl_Table_2_-_Sheet_8-Unnamed_33
Caption: Supplementary material 2 (XLSX 6239 kb)
Genes (7): CLIC2, MYOCD, MT1F, TNFRSF10B, GDF15, RORA, SLC7A11

Column: 204_2015_1658_MOESM2_ESM.xlsx-Suppl_Table_2_-_Sheet_8-Unnamed_34
Caption: Supplementary material 2 (XLSX 6239 kb)
Genes (7): DCBLD2, AKR1C3, APBB2, HTATIP2, FNIP1, SHTN1, SULT1C2

Column: 204_2015_1658_MOESM2_ESM.xlsx-Suppl_Table_2_-_Sheet_8-Unnamed_35
Caption: Supplementary material 2 (XLSX 6239 kb)
Genes (6): TNFRSF10B, VEGFC, EDN1, AKR1C2, DHRS2, MT1F

Column: 204_2015_1658_MOESM2_ESM.xlsx-Suppl_Table_2_-_Sheet_8-Unnamed_36
Caption: Supplementary material 2 (XLSX 6239 kb)
Genes (6): RORA, HTATIP2, IFIT2, DCBLD2, TRIB3, MT2A

Column: 204_2015_1658_MOESM2_ESM.xlsx-Suppl_Table_2_-_Sheet_8-Unnamed_37
Caption: Supplementary material 2 (XLSX 6239 kb)
Genes (6): AKR1C2, IL26, VEGFC, MYOCD, DHRS2, PSME4

Column: 204_2015_1658_MOESM2_ESM.xlsx-Suppl_Table_2_-_Sheet_8-Unnamed_38
Caption: Supplementary material 2 (XLSX 6239 kb)
Genes (5): RORA, MT1E, MT2A, EDN1, TRIB3

Column: 204_2015_1658_MOESM2_ESM.xlsx-Suppl_Table_2_-_Sheet_8-Unnamed_39
Caption: Supplementary material 2 (XLSX 6239 kb)
Genes (5): PSME4, SLC30A1, SULT1C2, IL20RB, IL26

Column: 204_2015_1658_MOESM2_ESM.xlsx-Suppl_Table_2_-_Sheet_8-Unnamed_40
Caption: Supplementary material 2 (XLSX 6239 kb)
Genes (5): CLIC2, AKR1C2, MT1E, GDF15, MYOCD

Column: 204_2015_1658_MOESM2_ESM.xlsx-Suppl_Table_2_-_Sheet_8-Unnamed_41
Caption: Supplementary material 2 (XLSX 6239 kb)
Genes (5): SLC30A1, EDN1, FNIP1, APBB2, MT2A

Column: 204_2015_1658_MOESM2_ESM.xlsx-Suppl_Table_2_-_Sheet_9-Unnamed_5
Caption: Supplementary material 2 (XLSX 6239 kb)
Genes (19): ASIC1, DLX1, AGTR1, GAS1, RSPO2, CORIN, EDNRB, NR4A2, PTGFR, PDE1A, LPL, RIMS1, AQP1, HAS2, FOXM1, LMF1, FMOD, CNTN1, ALDH1A3

Column: 204_2015_1658_MOESM2_ESM.xlsx-Suppl_Table_2_-_Sheet_9-Unnamed_6
Caption: Supplementary material 2 (XLSX 6239 kb)
Genes (23): LPL, FABP7, FGF14, DNM3, FGF10, TGFBR3, ASIC1, RGCC, DLX1, PODXL, SCG2, AQP1, POSTN, EDNRB, AGTR1, OGN, SIX2, CNTN1, LMF1, PTGFR, NRXN3, CHST1, TXNIP

Column: 204_2015_1658_MOESM2_ESM.xlsx-Suppl_Table_2_-_Sheet_9-Unnamed_7
Caption: Supplementary material 2 (XLSX 6239 kb)
Genes (26): PTGS1, NLGN1, DLX1, GAS1, HAS2, THEMIS, LPL, PTGFR, CORIN, TENM1, PDE1A, ITGBL1, HOXA2, FGF14, POSTN, EDNRB, GAP43, PODXL, KCNS3, AGTR1, NRXN3, PRELP, SCG2, ALDH1A3, OGN, THBD

Column: 204_2015_1658_MOESM2_ESM.xlsx-Suppl_Table_2_-_Sheet_9-Unnamed_8
Caption: Supplementary material 2 (XLSX 6239 kb)
Genes (27): GAP43, EYA4, SCN7A, RIMS1, PODXL, SCN4B, THBD, OGN, MMP9, DNM3, GAS1, PCSK9, AGTR1, POSTN, EDNRB, PRELP, CDKN2C, KCNS3, GPM6B, KRT19, EGR3, ASIC1, TXNIP, NLGN1, DLX1, DCN, AQP1

Column: 204_2015_1658_MOESM2_ESM.xlsx-Suppl_Table_2_-_Sheet_9-Unnamed_9
Caption: Supplementary material 2 (XLSX 6239 kb)
Genes (28): NRXN3, ALDH1A3, EGR3, THEMIS, ADRA2A, MMP9, LGI1, SCG2, KRT19, AQP1, DNM3, TENM1, NDP, NR4A2, PTPRO, GAS1, AGTR1, KCNS3, PODXL, PDE1A, PLP1, ITGBL1, RIMS1, CSPG5, NDST3, NTRK2, TXNIP, EDNRB

Column: 204_2015_1658_MOESM2_ESM.xlsx-Suppl_Table_2_-_Sheet_9-Unnamed_10
Caption: Supplementary material 2 (XLSX 6239 kb)
Genes (29): THEMIS, SULF1, CDKN2C, GAP43, FOXM1, TGFBR3, KCNK2, DNM3, NLGN1, EGR3, AQP1, NRXN3, KRT19, GAS1, EDNRB, NTRK2, ELOVL2, DLX1, FABP7, ADGRG2, PRELP, AMOT, SYT4, TENM1, SCN4B, LGI1, SCG2, PDE1A, PODXL

Column: 204_2015_1658_MOESM2_ESM.xlsx-Suppl_Table_2_-_Sheet_9-Unnamed_11
Caption: Supplementary material 2 (XLSX 6239 kb)
Genes (29): TRIL, ALDH1A3, LGI1, TXNIP, FMOD, NLGN1, KRT19, CORIN, TGFBR3, AGTR1, AQP1, ADRA2A, SULF1, KCNN2, HAS2, GABRR1, MAMDC2, GAS1, DCN, SYT4, NRXN3, FOXM1, PTPRO, THEMIS, EDNRB, PDE1A, GAP43, DLX1, NR4A2

Column: 204_2015_1658_MOESM2_ESM.xlsx-Suppl_Table_2_-_Sheet_9-Unnamed_12
Caption: Supplementary material 2 (XLSX 6239 kb)
Genes (26): LMF1, ALDH1A3, GABRR1, ADRA2A, PODXL, NR4A2, LGI1, RGCC, DLX1, LPL, CSPG5, NRTN, GAS1, FOXM1, GAP43, ASIC1, FGF14, DCN, PTPRO, THEMIS, NRXN3, CXCR4, TXNIP, GPM6B, SCG2, KCNS3

Column: 204_2015_1658_MOESM2_ESM.xlsx-Suppl_Table_2_-_Sheet_9-Unnamed_13
Caption: Supplementary material 2 (XLSX 6239 kb)
Genes (28): EGR3, NR4A2, LMF1, FMOD, GAS1, KRT19, HOXA2, RGCC, CSPG5, AGTR1, NDP, SCG2, SCN7A, TJP2, FGF14, NLGN1, GAP43, ALDH1A3, NRTN, GPM6B, SIX2, TXNIP, FOXM1, PLP1, KCNK2, DLX1, FABP7, AQP1

Column: 204_2015_1658_MOESM2_ESM.xlsx-Suppl_Table_2_-_Sheet_9-Unnamed_14
Caption: Supplementary material 2 (XLSX 6239 kb)
Genes (29): ADGRF5, HEY2, NR4A2, MMP9, LGI1, SPON1, TENM1, HOXA2, PTPRO, LMF1, KCNK2, CORIN, LPL, ADRA2A, SSTR2, THBD, SFRP2, EDNRB, CXCR4, GAS1, NRXN3, PODXL, GAP43, EGR3, NLGN1, FABP7, GPM6B, TXNIP, FOXM1

Column: 204_2015_1658_MOESM2_ESM.xlsx-Suppl_Table_2_-_Sheet_9-Unnamed_15
Caption: Supplementary material 2 (XLSX 6239 kb)
Genes (28): TXNIP, GAP43, NRTN, RAPGEF5, KCNJ3, CXCR4, KRT19, NTRK2, GAS1, ADRA2A, MMP9, NLGN1, SSTR2, NTS, PODXL, PCSK9, EDNRB, AGTR1, LGR5, E2F8, FMOD, BOC, CDH8, PTPRO, FOXM1, NR4A2, TGFBR3, LGI1

Column: 204_2015_1658_MOESM2_ESM.xlsx-Suppl_Table_2_-_Sheet_9-Unnamed_16
Caption: Supplementary material 2 (XLSX 6239 kb)
Genes (29): NRTN, NTRK2, RAB27B, ALDH1A3, PLP1, PODXL, KRT19, KCNS3, AMOT, TJP2, GAP43, ADRA2A, NPTX2, RGCC, GAS1, HOXA2, AGTR1, FABP7, NRXN3, CDKN2C, AQP1, TGFBR3, LGI1, NR4A2, SCN4B, SEMA6D, SCG2, RIMS1, GPR37

Column: 204_2015_1658_MOESM2_ESM.xlsx-Suppl_Table_2_-_Sheet_9-Unnamed_17
Caption: Supplementary material 2 (XLSX 6239 kb)
Genes (31): THBD, KRT19, EDNRB, EGR3, SSTR2, RIMS1, CXCR4, PTPRO, SCN4B, COL8A2, HAS2, RGCC, FGF10, HOXA2, MPPED2, SFRP2, KCNK2, FOXM1, MMP9, NRTN, ITGA9, EGFL6, HEY2, NR4A2, WIF1, NRXN3, MEOX1, BOC, BIRC5, TGFBR3, LPL

Column: 204_2015_1658_MOESM2_ESM.xlsx-Suppl_Table_2_-_Sheet_9-Unnamed_18
Caption: Supplementary material 2 (XLSX 6239 kb)
Genes (30): GAS1, CORIN, CHRM3, TGFBR3, PLP1, HOXA2, CDH8, MMP9, GPM6B, LGI1, EGR3, NPTX2, SEMA6D, TENM1, NINJ2, FOXM1, ALDH1A3, THBD, SCG2, SFRP2, AQP1, TJP2, FGF10, GABRR1, MEOX1, CXCR4, KCNN2, ST8SIA4, RGCC, NRXN3

Column: 204_2015_1658_MOESM2_ESM.xlsx-Suppl_Table_2_-_Sheet_9-Unnamed_19
Caption: Supplementary material 2 (XLSX 6239 kb)
Genes (31): PLK4, UNC5D, SOX1, FMOD, CORIN, LGI1, CXCR4, GAP43, SORCS1, CTDSP1, SCG2, NTRK2, PTPRO, AQP1, ALDH1A3, HEY2, PTGS1, NRXN3, NRTN, KCNN2, ITGA9, BIRC5, ECSCR, CDKN2C, EGR3, MMP9, CDH8, AGTR1, COL8A2, SSTR2, LPL

Column: 204_2015_1658_MOESM2_ESM.xlsx-Suppl_Table_2_-_Sheet_9-Unnamed_20
Caption: Supplementary material 2 (XLSX 6239 kb)
Genes (30): GPM6B, PTPRO, ST8SIA4, RIMS1, SFRP2, GRIK3, ASIC1, MAP2K6, SYT4, HOXA2, NR4A2, LPL, KCNN2, NTRK2, SEMA3A, THBD, CXCL14, FABP7, HAS2, FGF14, LGI1, EDNRB, AMOT, NDP, NLGN1, FGF10, HEY2, CDKN2C, SCG2, CAPN6

Column: 204_2015_1658_MOESM2_ESM.xlsx-Suppl_Table_2_-_Sheet_9-Unnamed_21
Caption: Supplementary material 2 (XLSX 6239 kb)
Genes (30): EGR3, CXCR4, AGTR1, SFRP2, AMOT, SIX2, BOC, FGF10, MMP9, GAS1, FGF14, HOXA3, ALDH1A3, CDKN2C, NTRK2, GPM6B, UNC5D, NDP, CDH8, TGFBR3, THBD, EDNRB, FOXM1, RAPGEF5, PTPRO, ADRA2A, WIF1, RAB27B, TENM1, NXPH2

Column: 204_2015_1658_MOESM2_ESM.xlsx-Suppl_Table_2_-_Sheet_9-Unnamed_22
Caption: Supplementary material 2 (XLSX 6239 kb)
Genes (31): SFRP2, SYT4, FGF10, SCN4B, AQP1, SEMA6D, CXCL14, NTRK2, FMOD, PLK4, NRTN, EGR3, GAP43, LPL, CHRM3, MMP9, CTDSP1, MMP13, BOC, AMOT, SEMA3A, GAS1, EDNRB, LGI1, NRXN3, SULF1, WIF1, NLGN1, SCG2, TGFBR3, ITGA9

Column: 204_2015_1658_MOESM2_ESM.xlsx-Suppl_Table_2_-_Sheet_9-Unnamed_23
Caption: Supplementary material 2 (XLSX 6239 kb)
Genes (29): NDP, CHRM3, HEY2, FNDC1, ITGA9, LGI1, VIT, FABP7, SIX2, ADGRG2, CDKN2C, AMOT, THBD, GAS1, HOXA2, KCNN2, CSPG5, NR4A2, SYT4, ADRA2A, PLK4, GRIK3, GAP43, EGR3, SCG2, TGFBR3, SEMA6D, PTPRO, CAPN6
